Paper: PMC6879656
Gene lists read by software from the paper's tables and supplementary files (Rummagene). Names were converted to human gene symbols, whatever the organism studied; row order is not kept.

Column: Table_1.xlsx-mRMR-Symbol; Table_1.xlsx-Sheet1-Symbol
Caption: than correlation and was widely used. The top 500 mRMR genes were given in **Table S1**  The top 500 mRMR gene that showed different expression pattern between COPD and ILD patients. The first column is the rank and the second column is the gene symbol  Click here for additional data file
Genes (494): AACS, AAGAB, ABCC10, ABCC3, ABCC5, ACADVL, ACOT11, ACTL6A, ADAMTS14, ADGRA3, ADGRE3, ADRA1B, ADRB2, AGL, AGR3, AGTPBP1, AGTR2, AKAP1, ALDH18A1, ALG5, ALS2, ANGPTL6, ANKHD1, ANKRD1, ANLN, AOC3, AP1S1, APCDD1, APOH, AQP5, ARC, ARHGAP31, ARHGAP6, ARHGEF6, ARL5B, ARRB1, ARRDC3, ASIC1, ASPN, ATF3, ATP1B1, ATP5F1A, ATP5F1E, ATR, AZGP1, B3GNT2, B3GNT3, BCHE, BDNF, BMAL2, BTC, BTG2, C1orf198, C5orf15, CALCOCO2, CAMK1D, CASKIN2, CCDC85A, CCL18, CCN1, CCND3, CCRL2, CD38, CD69, CD83, CDC45, CDH3, CEP170B, CEP43, CETP, CFHR3, CHI3L2, CHMP1A, CHPT1, CHST6, CITED2, CLCN3, CLIC6, CLMP, CMTM2, CNPY2, CNTN3, COL15A1, COL17A1, COL24A1, COL3A1, COL7A1, COLGALT2, COMMD3, COPB2, COQ9, CPNE4, CRABP2, CRIP1, CRTAC1, CSF3, CSRNP1, CTNNBL1, CTNND2, CTSE, CXCL2, CXCL3, CXCR1, DACH2, DAO, DCLK1, DENND3, DIO2, DLC1, DLGAP5, DNAJB1, DNAJB12, DNAJC10, DPYSL3, DST, DUSP1, DUSP2, DYNC2I2, EARS2, ECT2, EFNA4, EFNB3, EGR2, EHD1, ELL3, EMC10, EML2, ENG, EPHA10, ERG, ERGIC2, ERICH1, ETS2, ETV3, EXOC8, F11, FA2H, FADS3, FAIM, FAM107A, FAM167A, FAM234B, FAM89A, FANCG, FAT1, FBLN5, FBXO16, FES, FGA, FGG, FKBP3, FNDC1, FOS, FOSB, FRMD5, FURIN, FUT1, FUT8, FXYD6, GAB2, GABARAPL1, GADD45B, GARIN4, GARRE1, GART, GGCT, GINS2, GLT8D1, GMNN, GOLGA3, GOLM1, GON4L, GPC2, GPM6A, GPR87, GPSM1, GPT2, GPX3, GREM2, GTF2I, GTF3C6, GYPC, HAL, HBEGF, HCAR2, HCAR3, HDAC2, HHIP, HHLA2, HMCN1, HMGN3, HMMR, HPCAL1, HPS5, HS6ST2, HS6ST3, HSD17B1, HSD17B14, HSP90B1, HSPB8, HYLS1, ID3, IDI1, IER2, IER5, IGFL2, IGSF9, IL13RA2, IL18RAP, IL1A, IL1B, IL33R, IL6, INAVA, INHBA, INTS10, IRS2, ISM1, ITLN2, ITPRIP, JMJD6, JUNB, KBTBD2, KCNAB1, KCNC4, KCNN4, KDM6B, KHDC4, KIAA0753, KIF20A, KIF4A, KLF11, KLF2, KLF4, KLF6, KLF7, KRT15, KRT5, LDLRAD4, LEFTY2, LEO1, LGALS7, LILRA1, LILRA2, LIN7A, LRRC17, LRRC32, LTBP1, LYPD1, MACROH2A2, MAFF, MAGED1, MAGED4B, MAL, MANF, MAP1LC3C, MAP3K15, MAP3K8, MAP7D2, MATCAP1, MATN3, MBNL1, MCL1, MCM2, MED23, MED26, MELK, MEPCE, METAP1, MEX3A, MGAM, MICALL2, MIDEAS, MLIP, MME, MMP1, MMP25, MMP7, MND1, MOAP1, MRPL19, MTERF4, MTHFR, MTX2, MYRF, NAT1, NDUFAB1, NEBL, NECAP1, NET1, NFKBIA, NFKBID, NFKBIZ, NHS, NKD1, NMNAT2, NMUR1, NR1H2, NR4A2, NR4A3, NRBF2, NUTF2, NVL, OCIAD1, OCIAD2, OR2W3, ORC6, OSBPL3, OSER1, OSGIN1, OSGIN2, OSTC, OTUD1, OTULINL, PABPC1L, PADI4, PAFAH1B3, PAK6, PAM, PAPSS2, PCDH12, PCLAF, PDIA3, PDIA4, PDIA6, PFKP, PIAS3, PIGA, PKM, PKN1, PKNOX2, PLA1A, PLEKHA4, PLEKHN1, PLLP, PLPP2, PLPPR4, PM20D2, PNRC1, POLR1E, PPARGC1B, PPFIA3, PPM1D, PPP1R14C, PPP1R15A, PRMT8, PROM2, PSAT1, PSMD7, PTGS2, PTPRB, PURB, PXDC1, PYCR1, RAD54L, RAPGEF5, RARRES2, RARS1, RBM6, RBMS2, RCN2, REEP2, RELA, RFC4, RGCC, RGS16, RHBDL2, RIMS2, RIN3, RIPOR1, RIPOR2, RMI2, RPL39L, RPL6, RTRAF, RTTN, S100A12, S100A9, SALL4, SAP30BP, SBDS, SCARA3, SCG5, SDC1, SDF2L1, SEC11C, SEC24D, SEL1L3, SELENOF, SEPTIN4, SERTAD3, SERTM1, SGCG, SGK1, SH3BP5, SH3BP5L, SHE, SIK1, SLC10A4, SLC14A1, SLC25A12, SLC25A25, SLC2A3, SLC35F2, SLC3A2, SLC52A1, SLC6A4, SLN, SMO, SNN, SORCS2, SOX17, SPRY4, SRF, SRSF7, ST6GALNAC1, STARD8, STC2, STK36, STX11, SUN2, SUSD4, SVEP1, SVIP, SYN3, TAF15, TBC1D25, TCIM, TEDC2, TFPI, TGFBI, TGM2, THBD, THBS3, THBS4, TIMCC, TIMELESS, TIMMDC1, TK1, TLNRD1, TMEM106B, TMEM130, TMEM59, TMEM79, TMEM88, TNC, TNFRSF1B, TNN, TOP2A, TP53BP1, TPBG, TRAF5, TRIM2, TRIM36, TRIM59, TRPV6, TSPAN14, TSPAN3, TTC39C, TTC8, TTK, TUBB3, TXNL1, UBE2A, UBE2T, UBOX5, UCKL1, UGGT2, UGT1A6, UHRF1, UNC119B, UQCRQ, USP25, VEGFA, VEGFC, VEGFD, VGLL3, VNN2, VPS13A, VPS4A, VSIG1, VSIR, WBP2, WLS, WNT7A, YWHAQ, ZFP36, ZNF274, ZNF394, ZNF436, ZNF692, ZNF697, ZNF786, ZYX
